Paper: PMC7744780
Source: Rummagene, which extracts columns of genes from supplementary tables. Genes are given as human symbols even where the study used another organism, and not in the table's order.

Column: fmolb-07-581615.nxml--Gene_markers
Caption: were top three significant genes related to the FCGR1A according to the correlation score (**Table 4**)  The correlation score between FCGR1A and neighboring genesFCGR3ASYKHCKLILRB2CD163CRPPCDH17PCDH7FCARHRGPCDH12LCP2APCSLATSHC1
Genes (21): HLA-DPB1, IFNG, CD3E, CD163, HLA-DPA1, CD2, MS4A4A, CD3D, CD8A, LAG3, STAT4, VSIG4, CD86, STAT1, HLA-DQB1, IRF5, CTLA4, TNF, CD8B, HLA-DRA, GZMB

Column: fmolb-07-581615.nxml--Node2
Genes (15): HCK, SYK, CRP, FCGR3A, HRG, LILRB2, PCDH12, LCP2, SHC1, CD163, FCAR, APCS, PCDH7, PCDH17, LAT
